Paper: PMC5119931
Gene lists read by software from the paper's tables and supplementary files (Rummagene). Names were converted to human gene symbols, whatever the organism studied; row order is not kept.

Column: mmc2.xls-Tabelle1-Unnamed_2
Caption: besides JAK3 with residual activities below 50%, while compound 5 revealed only one off-target (**Table S2**)  Table S2. Kinome Selectivity of 4 and 5, Related to Figure 1
Genes (230): MAPKAPK3, MAP4K5, HASPIN, TAOK3, HIPK3, MAPK8, CAMK2D, HIPK4, HIPK2, EPHB4, EPHA3, MKNK2, LIMK2, PIP5K1A, CDC42BPB, TSSK2, MYLK, PAK4, MAP3K9, PRKD2, MYLK2, PIM1, MAP3K20, MAP2K2, CHEK1, STK24, STK33, BMX, PIK3C2G, SIK3, BLK, EPHA1, CLK2, BMPR1A, EIF2AK2, CLK3, MAP3K3, NEK9, IKBKB, AXL, MAP3K11, PLK1, MARK2, MAPKAPK2, DYRK1A, MAPKAPK5, CHEK2, EPHA8, DYRK3, EPHA6, CAMK4, SIK1, MAP2K4, PI4K2B, PRKX, PAK5, BRSK1, TXK, DAPK2, TNK1, PKN2, SRMS, SGK2, MKNK1, CSK, EIF2AK1, NEK2, EEF2K, PIK3C3, STK17A, RPS6KA2, ITK, ROCK1, PLK4, SRPK1, EPHB3, RPS6KB2, PRKCG, DCLK2, RPS6KA6, PLK3, DMPK, TTBK2, EIF2AK3, CAMK1D, MELK, RPS6KA5, JAK3, STK25, FRK, NEK7, FER, MYLK3, DSTYK, STK3, EPHA5, GRK4, ERBB4, ROS1, PLK2, MAP3K2, MAP4K4, MAPK10, PIM2, SGK1, WNK1, GRK3, IKBKE, TYK2, PKN3, NEK1, STK26, GRK2, DYRK4, MST1, SRPK3, PAK6, PAK3, LYN, LIMK1, PAK2, CLK4, TNK2, CAMK2G, MAP3K1, NEK3, MARK3, ROCK2, PTK2B, NLK, CAMKK2, PIM3, MST1R, CLK1, EPHA7, MAP2K7, MAPK15, RPS6KA4, PRKG2, JAK2, EPHB1, ERBB2, FES, ZAP70, LCK, RPS6KA3, NEK11, MAPK7, PAK1, PIP5K1C, LTK, GRK7, PTK6, BTK, SLK, PIK3C2B, TBK1, PIK3C2A, MERTK, CAMK2B, CAMK2A, NUAK2, DAPK3, STK39, PIK3CG, NEK4, VRK1, SGK3, PHKG1, PI4KB, MAP2K5, DAPK1, NUAK1, SIK2, PRKCA, HCK, MINK1, MAP3K10, WEE1, PKMYT1, ABL2, EPHA4, MAPK9, HIPK1, DYRK1B, TTBK1, PDK1, TLK1, RIPK2, GRK6, PI4K2A, MAPK3, SRPK2, MUSK, GRK5, PBK, PHKG2, MARK4, RPS6KB1, CHUK, TLK2, TSSK1B, EPHA2, MAPK1, WNK3, MAP3K5, PASK, TTK, WNK2, TAOK2, BUB1B, MATK, MAP4K2, PDGFRB, FGR, IRAK1, NEK6, STK16, TYRO3, EPHB2, MARK1, PRKG1, CAMKK1, BRSK2, TEC, DYRK2, RPS6KA1, VRK2, CDC42BPA, MAP3K21
